Paper: PMC9570120
Gene lists read by software from the paper's tables and supplementary files (Rummagene). Names were converted to human gene symbols, whatever the organism studied; row order is not kept.

Column: ijms-23-11787.nxml--Abbreviation
Caption: toxicity in a panel of 6 CDDP-resistant and 12 drug-sensitive human HGOS cell lines (**Table A1**)  List of genes and their main function selected for this studyABCB1ABCC2ABCC3ACYP2ATMATRCOMTERCC1ERCC2GSTP1TP53TPMTXPAXRCC3
Genes (14): ABCC2, ERCC1, ATR, XRCC3, ACYP2, ATM, XPA, ABCC3, TP53, ERCC2, TPMT, COMT, ABCB1, GSTP1
